Paper: PMC9227726
Gene lists read by software from the paper's tables and supplementary files (Rummagene). Names were converted to human gene symbols, whatever the organism studied; row order is not kept.

Column: supporting_information_tkac015.docx-0-Gene
Caption: USA in accordance with the manufacturer’s protocol; the siRNA sequences can be found in **Supplementary Table S1**  Click here for additional data file
Genes (6): COL1A1, HK2, LDHA, PKM, SLC2A1, SLCO2A1
